Paper: PMC12658712
Gene lists read by software from the paper's tables and supplementary files (Rummagene). Names were converted to human gene symbols, whatever the organism studied; row order is not kept.

Column: ao5c07813_si_001.pdf-3-Unnamed_0; ao5c07813_si_001.pdf-7-Unnamed_0
Genes (6): C7, C5, C3, C4A, C6, C2
